Paper: PMC8330045
Source: Rummagene, which extracts columns of genes from supplementary tables. Genes are given as human symbols even where the study used another organism, and not in the table's order.

Column: 12958_2021_Article_773.nxml--Gene_Reference_Name
Caption: stripped cumulus cells, were analyzed for each target and reference gene listed in Table **1**  qPCR primersAMHAMHRIIGAPDHPPIADDX3YUSP9Y
Genes (5): AMH, DDX3Y, GAPDH, PPIA, USP9Y
